Paper: PMC12744845 (part 1 of 2)
Gene lists read by software from the paper's tables and supplementary files (Rummagene). Names were converted to human gene symbols, whatever the organism studied; row order is not kept.

Column: mmc3.xlsx-GBM1_significant-Name
Genes (655): AHNAK, RTN3, AMOTL1, GAS7, SPRED3, KLF5, WWC2, MYO5B, TAB3, H1-2, PALLD, ANTXR2, TRAF4, FAM181B, SYNPO, ICE1, BCL7A, GLG1, HSPA13, ERBB3, CA12, PROX1, A2M, TMEM132B, ITGA3, ARHGAP26, SNX22, CCND2, TMEM245, ATXN1L, IL11, RNF103-CHMP3, PHGDH, CNIH3, SGK1, ATAT1, IRS1, GRB10, TMOD1, NOMO3, ASXL2, FGF1, THBS1, QKI, POSTN, SYTL5, JAG1, ITGAV, EMP1, HEY1, PRSS53, MTSS1, ITPKB, ASRGL1, CFD, MDGA1, CLU, LDLRAD2, ANXA1, CASP8, MAP4K3, WWTR1, CELSR1, WSCD1, C12orf57, TIAM2, CD164, SFMBT1, FYCO1, TMEM140, LRP10, ARHGEF3, TSLIG2, CDH2, CSF1, CD68, TNC, ABCC3, HHIP, PLD1, GRIA3, DPF1, ADORA2A, PLOD3, SEL1L3, MIGA1, DNMBP, PLAUR, ITGB1, CEBPD, CENPV, CAMSAP2, CACNG7, PLEC, FRMD4B, C4A, HEG1, MALT1, BCAR1, GSE1, GSTT2, UFL1, PJA2, C2CD4A, NCAN, CCDC80, ARSJ, LZTS1, EPHA3, SULF2, ARMCX3, SOX3, ZNF444, MCRIP1, ZNF385D, ADGRL2, MYOF, EMC1, GPC4, TMEM43, ST3GAL1, FHL1, BCAN, TCAF2, SCRG1, SHC1, GLRX, IRS2, TMPPE, NGEF, SSH1, SLC39A10, ITGB3, SERF1B, LCTL, WNT7B, GRIK3, MTCL1, PIPOX, SLC4A7, CXADR, DUSP3, DCXR, NAT14, ZNF436, TEAD1, LMNA, TFPI2, MMP14, NECTIN1, MYCN, PROKR1, AHNAK2, IGF2BP3, SCFD2, TP53I11, NRM, CAPN2, TNFRSF12A, L1CAM, AGT, RSKR, BCAR3, DUSP9, ZDHHC22, INCENP, PFKFB3, EFR3B, SPEG, ALDH3A1, PPP1R14C, SBF2, COL5A1, WDFY1, FBLIM1, LGALS3, ASAP2, LY6E, ITGA2, ADAMTS4, COL4A2, IGFBP5, TMEM178A, RDX, CNTNAP1, SMARCC1, AQP1, PARP9, FAM20C, CREB3L2, PXN, ERAP1, CNIH2, NOMO1, FAP, HIVEP3, SYNE3, GBE1, METRN, PCYT1A, SEMA7A, DCBLD1, GP1BB, CDH11, HYCC1, TENM2, EPAS1, CEMIP2, ITPR1, S100B, FN1, NPNT, BTBD17, FAM43A, COL20A1, SNCAIP, MARCKSL1, NEDD9, TSPAN7, DBI, COL22A1, FZD8, MYCL, CRYBG1, NT5E, TMSB15A, LRRN1, LMAN1, NHSL2, SEMA3A, SNAI2, NLGN3, PPP1R2, SNRPA, ITGA5, DOC2A, POLD4, MACROD1, FAM120A, ST3GAL5, RAC3, ARHGAP21, OSBP2, LOXL2, ATL3, UTRN, H2AX, RPS6KA2, LAMTOR4, PARP4, TNFRSF21, SORBS2, CNPY2, FRMD5, DOC2B, PLS3, POLR2F, PXDN, ENDOD1, GPAT3, ZNF580, APBB2, SRPX2, COX8A, ALYREF, LNX1, SMOC1, NIBAN2, OSBPL3, TCF7L2, SAMD4A, C1orf232, CHL1, CDH15, SPP1, IGF2, PRSS23, PRKAR1A, OAF, PDZD4, CSPG5, PIKFYVE, SLC22A23, MFNG, CRIP2, KIAA0040, UBASH3B, ACKR3, ULBP3, SMAGP, CHPF2, C1QL1, LIMK1, ERFE, ITGA6, CAV1, CHST3, MBD3, F2R, OPHN1, NGFR, LRRC4, ZBTB38, CAST, PSD, IFIT2, SOCS3, PLXNA4, GPR37L1, CAVIN1, DCC, CD59, FKBP9, ASAP3, DTX1, KTN1, PRRX1, ARRDC3, SERF1A, SERPINE1, NRXN2, BICRAL, OLFML3, C6orf120, CD109, LINGO1, MAGED4B, PRKAA1, BEND7, RBM20, PIEZO1, NKAIN1, F3, FMNL2, BICD1, IGF2R, EFNB2, LRRC8A, FAM169A, SLC1A3, BCL9L, CALM2, RTN4RL2, CNTFR, EIF4EBP1, IGFBP7, MAN2A1, COL19A1, NXN, DDX3Y, KIAA1549L, DDX3X, SMCR8, NHSL1, STK17A, TRAM2, VXN, TRIM2, CLASP1, OTUD4, STMN3, PYGB, CALD1, LDLR, GPR158, CTTNBP2NL, ACAT2, ZNF219, GLS, CAMK2D, ACTN1, CNPY3, DLL1, TAFA5, EDNRB, RIN2, ZFR, DCBLD2, LRRC4B, CSGALNACT1, MSANTD3-TMEFF1, ISY1-RAB43, SPARC, AMT, TIMM13, CST3, PODXL, FLII, MVP, HBEGF, PTPRO, ATRN, GIT2, NRGN, C14orf132, ATP1A3, RGS17, GAP43, SERINC1, OLIG1, SNX18, NTSR1, AMIGO3, ASCL1, KLF6, ACBD7, ATP11A, P4HA2, RAP1GAP, KCNQ2, RNF157, CTSC, MKRN2, ADAM19, GARRE1, NRP2, VPS37D, SPOCK1, ADAM9, SH3D19, DPF3, KCNMA1, GLIPR1, TASOR2, GPC2, CHST2, FOSL2, SEL1L, PCYOX1, KIRREL1, MT2A, TAGLN3, WNT5B, PCBP4, OLIG2, CLIC4, CTSB, CENPU, H1-10, CTXN1, CDH5, TRIM44, SORL1, SOX8, LAMB3, NRCAM, DLG5, GCLM, CCDC102B, JUND, ERH, EVL, PVR, PIGT, EEA1, SEMA6D, PAX6, SEMA6A, MATN3, LMO4, PGM2L1, ANK2, PID1, MAST4, STMN1, HS6ST2, CD44, LSM4, VEGFA, GABBR2, PSAP, GNG12, EML5, CNTNAP3B, CHST6, PLEKHG1, GOLIM4, ADAMTS9, NR4A1, RAB33A, LAMA5, PLXNA2, CHSY1, ATP6V0E2, GNG7, AXL, FLRT2, EYA4, FNDC3B, CRIM1, RAP1GAP2, GPX1, TMEM121, SVIL, CARD10, THAP10, RCOR2, IQGAP1, PKIB, PMAIP1, CSRNP1, MAF, CASKIN1, CHI3L1, ITPRIPL2, LIPG, PLIN3, NRN1L, GABPA, CLDN12, BACE2, CNTNAP3C, C1orf198, PIANP, PRR36, GAMT, VCL, IGFBP4, COL13A1, SNED1, SFXN3, DPP4, CHURC1-FNTB, TUBB2A, ARHGAP29, ANKRD54, PTPRN, SYTL2, EBF1, ATG16L1, CA14, TNIK, E2F1, PRKCE, PUSL1, SRPX, H4C15, TWSG1, THY1, ANKRD17, RANGAP1, OSMR, RAB31, THSD4, LIMS1, EDEM1, RLBP1, ZNF703, COMMD3-BMI1, NDRG1, PMEPA1, HIF1A, SH3PXD2A, ANO6, MYO1B, PTBP2, SLC9D1, DUS4L-BCAP29, SHISA2, NEU4, PLEKHG5, ITM2B, HES6, RHBDL3, MPPED2, ERRFI1, NUDT4B, NQO1, TENT4B, HLA-E, SBK1, PANX1, PLEKHO1, AKAP7, ECE1, TACC1, PRNP, GAL3ST4, ICAM1, SYP, MDFI, RIC1, PLAU, ARL4C, GJA1, HMGA2, HEY2, GPC1, GPM6A, PDP1, RAB12, C1QTNF6, TMED7-TICAM2, ADAMTS15, DLL3, PRDM13, TMC7, OCIAD2, SMAD1, NEDD4, RPLP2, SYNJ2, MMP17, GFAP, KAT6A, IL6ST, ACAN, SORT1, NRP1, TNKS2, COL4A5, PERP, ESYT2, CHST1, STC1, RNF19A, CTSV, CAV2, WDFY2, GAREM2, TWF1, DDX21, G6PC3, C4B, DEPP1, PAFAH1B3, ZNF827, RUMY3, EEF1A2, NDRG2, ALPK2, SOX11, COL4A1, PCDHGC5, SCG2, LTBP2, TGFA, GALNT7, LRRTM2, CAPRIN2, COL6A2, SPSB1, PRAG1, NADSYN1, FNDC3A, ACTR2, STAT3, SH3BP5, AKAP12, LAMC1, TSEN15, JPH4, NID2, KLHDC8A, KIF21B

Column: mmc3.xlsx-GBM1_significant-Gene_ID
Genes (655): ARHGAP21, AMIGO3, TMEM140, SLC1A3, ST3GAL5, ULBP3, BCL7A, FN1, COL4A1, MFNG, PKIB, ATXN1L, BICRAL, SPEG, HS6ST2, IGFBP7, WDFY2, HEY2, NTSR1, PRKAA1, SERF1B, MAF, TP53I11, NRM, HES6, CAPN2, COL4A2, COX8A, ITGA3, PROKR1, TNIK, CEMIP2, MMP17, WNT7B, NT5E, PLOD3, BCL9L, PGM2L1, SEL1L, NKAIN1, ASCL1, CA14, CREB3L2, ESYT2, FGF1, CASKIN1, CARD10, RDX, TSLIG2, MYOF, CCDC80, NLGN3, ADAM19, GAREM2, GPAT3, LMAN1, EEA1, GPR158, PTPRO, C1orf198, PMAIP1, C4B, LAMC1, TASOR2, TMED7-TICAM2, LRRC8A, GLG1, NXN, VXN, RSKR, ZDHHC22, WWC2, C1orf232, LDLRAD2, ADGRL2, TNFRSF12A, ANTXR2, MKRN2, COL4A5, GAP43, ITGB3, LAMB3, TGFA, PLEC, TAFA5, IFIT2, ACKR3, PMEPA1, MAGED4B, THBS1, HSPA13, SCRG1, MTCL1, METRN, FAM169A, ADAMTS15, DNMBP, PRDM13, H1-2, A2M, PDP1, DUSP3, MYCN, ACAT2, PHGDH, CLDN12, NRGN, TRAF4, ASAP3, CSRNP1, TENT4B, NPNT, MAP4K3, NDRG2, LSM4, SPSB1, GARRE1, CD164, DBI, LMNA, LNX1, BCAR1, LIPG, HEG1, ADAMTS4, CALD1, TACC1, ISY1-RAB43, ITM2B, STMN3, RCOR2, TUBB2A, MALT1, ATP1A3, RNF157, EML5, PUSL1, IGF2BP3, DPF3, SSH1, KIF21B, FMNL2, GJA1, DCXR, CSPG5, CNTNAP1, ADAM9, LTBP2, SVIL, NRP1, GABPA, DOC2B, PXDN, FAM20C, SNX22, ICAM1, WWTR1, NDRG1, OSBP2, PALLD, AKAP7, GAMT, MACROD1, ITPR1, PAFAH1B3, SNCAIP, RPS6KA2, PLEKHO1, CCND2, ITGA2, TMSB15A, TCAF2, MT2A, ARHGAP26, KLF6, MARCKSL1, DCC, ALPK2, GNG12, EEF1A2, IRS1, SLC22A23, NQO1, BICD1, NOMO1, ACTN1, GRB10, PPP1R14C, ST3GAL1, CNTNAP3B, CLIC4, RGS17, CRIM1, CLU, INCENP, CTSV, PVR, GSTT2, SEMA6D, CD59, ERFE, PLS3, UTRN, CAV2, CTSB, SNED1, MAST4, QKI, ZNF436, NCAN, RUMY3, ALDH3A1, DCBLD1, LRRTM2, PRSS23, BEND7, LCTL, STMN1, MDGA1, DDX3X, PCYOX1, GIT2, PID1, BTBD17, GLIPR1, RANGAP1, JUND, ABCC3, E2F1, LOXL2, STAT3, PFKFB3, POLR2F, STC1, PDZD4, ANK2, H4C15, CAPRIN2, PERP, DOC2A, NECTIN1, PLIN3, PLXNA2, MAN2A1, GBE1, RIC1, PIKFYVE, ATP6V0E2, SOX8, TSPAN7, EIF4EBP1, CASP8, WDFY1, PIGT, GPX1, MIGA1, ATAT1, SFMBT1, NUDT4B, FAM43A, IL11, UFL1, AKAP12, ATRN, GRIA3, IGF2R, SEMA7A, ECE1, APBB2, CDH11, AHNAK, RAB12, FRMD5, ARRDC3, FAP, LIMS1, SPOCK1, CNTNAP3C, CHST2, GP1BB, C14orf132, SNX18, TMC7, ZNF827, DPP4, WNT5B, CNTFR, PLD1, ADAMTS9, SH3BP5, WSCD1, SEL1L3, ATG16L1, POLD4, ANO6, ARHGEF3, SMAGP, PLEKHG1, LRRC4B, TWF1, RAB31, LRP10, TNC, LGALS3, ANXA1, TWSG1, DUS4L-BCAP29, KCNQ2, CELSR1, GAL3ST4, TFPI2, PPP1R2, DLL1, AQP1, OCIAD2, KLF5, HIF1A, NOMO3, FNDC3B, THAP10, GLS, PYGB, CAV1, ITPRIPL2, SHISA2, TIAM2, DLL3, FZD8, ARMCX3, KIAA1549L, LMO4, AMT, RAC3, OPHN1, SERINC1, G6PC3, CTSC, SERPINE1, COL20A1, FLII, PLXNA4, FYCO1, PODXL, ACTR2, PARP4, NR4A1, ASAP2, FRMD4B, SRPX2, GAS7, VCL, SOCS3, OSBPL3, PRKCE, DPF1, AGT, NRCAM, NADSYN1, FAM181B, IGF2, GOLIM4, CSF1, SNRPA, CAMSAP2, ERBB3, COL22A1, PRKAR1A, SEMA6A, NEDD4, PSAP, CNIH3, CALM2, EPAS1, MYO1B, FAM120A, TMPPE, PTPRN, CA12, ARHGAP29, CHST6, CXADR, GFAP, COMMD3-BMI1, CRYBG1, NEU4, PIEZO1, JAG1, ATP11A, DDX21, CHI3L1, SCFD2, SAMD4A, RNF103-CHMP3, CTTNBP2NL, GPC2, PLAUR, NHSL2, EBF1, COL19A1, TMEM178A, OAF, CHURC1-FNTB, SH3PXD2A, CNIH2, C6orf120, LAMA5, C2CD4A, BACE2, RLBP1, PCBP4, MPPED2, TEAD1, C1QL1, CHST1, CNPY2, NAT14, ASRGL1, MYCL, MTSS1, MDFI, FNDC3A, LDLR, JPH4, THY1, TMOD1, HEY1, SYNPO, SMAD1, IL6ST, EFNB2, DCBLD2, SHC1, GALNT7, SYTL5, RAB33A, LRRN1, CHSY1, SNAI2, SYP, NHSL1, ZFR, ANKRD54, OLIG2, PANX1, ZNF219, TNFRSF21, LZTS1, PJA2, GRIK3, THSD4, PRNP, SULF2, KAT6A, SPP1, CEBPD, GPC4, CENPU, L1CAM, ACBD7, ATL3, ERRFI1, SLC9D1, H2AX, ITGA5, NID2, NRXN2, ITGAV, PCDHGC5, KTN1, IQGAP1, BCAR3, ERAP1, TMEM245, FKBP9, SORT1, SGK1, TIMM13, GPM6A, HMGA2, ITPKB, PRAG1, CAVIN1, PROX1, PLEKHG5, VEGFA, ZNF385D, SEMA3A, SOX3, CLASP1, POSTN, CD44, CACNG7, MBD3, ZNF580, RAP1GAP2, RTN3, DUSP9, DLG5, RIN2, ARSJ, SOX11, GLRX, ALYREF, RBM20, FOSL2, IGFBP4, IRS2, PIANP, SBK1, CENPV, SYTL2, GPC1, CSGALNACT1, CST3, NIBAN2, SMOC1, EFR3B, SRPX, OLFML3, NEDD9, NRN1L, SLC4A7, CD68, NRP2, EYA4, LAMTOR4, HHIP, PRR36, BCAN, CDH2, PXN, RNF19A, FLRT2, FHL1, TAB3, FBLIM1, ACAN, CDH15, TNKS2, SLC39A10, SMARCC1, UBASH3B, COL13A1, CHST3, KLHDC8A, CCDC102B, PAX6, HBEGF, PRRX1, HYCC1, MVP, IGFBP5, KCNMA1, CTXN1, AHNAK2, ANKRD17, KIAA0040, CDH5, OLIG1, ERH, PSD, ITGA6, TENM2, C4A, CNPY3, ICE1, MCRIP1, EMC1, PCYT1A, SORBS2, KIRREL1, SH3D19, ITGB1, TRIM2, EDEM1, F3, OTUD4, PRSS53, GSE1, GCLM, EVL, PLAU, LY6E, TMEM43, CHL1, S100B, ZNF444, RAP1GAP, RHBDL3, ASXL2, TMEM121, CHPF2, TRAM2, COL5A1, EPHA3, C1QTNF6, NGFR, HLA-E, EMP1, ZNF703, CAMK2D, F2R, PIPOX, LINGO1, RPLP2, TCF7L2, LRRC4, RBM27-POU4F3, AXL, CFD, MYO5B, TSEN15, PTBP2, SPARC, EDNRB, DTX1, H1-10, SPRED3, ZBTB38, SBF2, GABBR2, NGEF, GPR37L1, TAGLN3, MMP14, CD109, CD99, HIVEP3, CRIP2, SYNE3, RTN4RL2, AMOTL1, SMCR8, GNG7, PARP9, ADORA2A, TMEM132B, ENDOD1, SCG2, SERF1A, OSMR, COL6A2, VPS37D, TRIM44, LIMK1, DEPP1, SORL1, C12orf57, MATN3, DDX3Y, SYNJ2, ARL4C, SFXN3, P4HA2, STK17A

Column: mmc3.xlsx-GBM2_significant-Name
Genes (967): PLD2, DRAXIN, DNAAF19, LTBP2, CCDC184, KLHDC8A, PEDS1-UBE2V1, PNN, TMEM230, NINJ1, COL7A1, RPUSD1, RAB39B, EZR, CTSO, FBN1, RPL18A, MRNIP, PIF1, ATAD3B, C12orf76, ARHGEF2, HOOK3, THAP4, TGFB1I1, UAP1L1, FAM120C, C5orf22, GMFB, IGFBP5, NOL12, FIBCD1, ADGRB3, SYTL2, CD34, LRCH4, TMEM109, CORO6, LYPD6, TMEM11, PIK3R2, FITM2, CDK10, PCSK1N, RANGRF, PPP1R3B, A2M, SLC35F1, IL11, VASN, SMC2, ADAMTS16, GNAZ, GALC, CRYAB, KMT5A, MRPS15, HPCAL1, EFNB3, SACK1G, GRIN2B, HEXD, SCG2, STX1A, CD55, COL6A1, TNS3, FKBP1B, IL17RD, MROH6, OARD1, RHOG, FAR1, PGD, LAMP5, PPM1F, REEP6, CNR1, CFAP96, SULF2, YPEL5, PCDH18, H4C8, LRFN3, RIMBP3B, HOXC11, GUSB, NDUFB5, CCP110, TSKU, BTN3A1, RELA, MEGF9, CDH18, LRATD1, SNX18, MRPL11, SRRT, OLFML2B, HTRA1, PITPNM2, KGD4, SETD1A, HMGA2, CGNL1, TGFBI, LRRC4B, ENC1, IPPK, JPH4, SORT1, CAPN15, CHST10, TROAP, LACTB2, ACSS2, NDFIP1, ENDOV, CKB, NNMT, GASK1B, MFAP2, SH3BP2, UQCC3, ASPNAT, YPEL1, RIOK3, COPG2, FGD4, CYFIP2, SHROOM2, SCN4B, POU3F2, FASTK, MSI2, CFH, MICALL2, PTN, RBP4, FLNA, GCHFR, LUM, GYPC, ZMAT5, ELAPOR2, TSFM, GPRC5B, ACAT2, SEMA6B, GALNT5, ATL3, PNMA2, GNB4, IMPDH1, UBR4, LMLN, BTBD6, SLC30A9, DZIP1L, CORO2B, TCF3, PCDH9, TGM2, OSBP2, PLEKHS1, SGK1, SCD5, SQOR, MYO19, KCTD9, H2BC21, ANKS1B, ACVR2A, FOXS1, NICN1, CPSF4, PDK1, ITGB8, ISOC2, FAM107A, ZNF235, RHOB, NQO1, TLCD1, HSPG2, ARL6IP1, CEND1, RGS17, PPP3CA, TNFRSF1B, RIMBP3C, BORCS7, SMS, ACADSB, GAS2L1, CYTL1, IFNAR2-IL10RB, DCAF16, ITGA3, PCDH11X, PROS1, ELMOD2, CELF3, TAX1BP1, DMTN, CYRIA, MAPK10, RND2, AHCY, PLPP3, BAALC, GAB2, SLC4A8, GPCPD1, TAF1C, DNALI1, IL13RA2, SLC27A3, KIRREL1, MRPL4, MT-CO3, ZNF853, MTLN, NAA35, KANK1, AKAP6, MAP6, CTDSP2, GLB1L, WNT5B, CHN1, PDLIM7, SRR, SLC2A3, H2AC6, CELF2, FZD3, ZNF347, MTMR9, PTBP2, CPNE4, STOML3, PIAS3, DNASE1L1, ANKRD13D, CAMK2N2, SLF1, NOTCH2NLR, NCOR2, IL27RA, TTYH1, KIF5A, KIF5C, PLXND1, KLHL17, NBEAL2, PLEKHB1, RFTN1, CNIH2, PLEKHA3, TMOD1, WDR49, TMEM276, APBA1, SLC25A4, EMC1, NUAK2, GDPD3, EIF4EBP1, PLEKHA6, TEAD3, GLMP, NRXN3, KIF1A, SERTAD4, COL6A2, U2AF1L4, B4GALT1, THBS1, TCTA, CISD3, NRBP2, DPYSL3, SYT12, ID3, DAPK1, NYAP1, ATP9A, NDRG4, MIMS2, FTSJ1, SYT11, PCDH10, WIPF1, HMOX1, EML1, RCE1, TLCD3A, CBR3, DRD2, OSTF1, RFFL, SLC1A5, THTPA, NECAP1, FAM111B, PEX6, CNTN1, S100B, SRD5A1, DACT3, JMJD7-PLA2G4B, AGTRAP, COL21A1, GPHRB, ALS2CL, OXR1, NIPAL3, MAP9, LYNX1, BCL3, LGALS9, AGTPBP1, JAM2, GABBR2, CEP112, SORL1, PLA2G15, GDF1, SLC26A6, ERMARD, BTBD1, RAD9A, TPPP, MEGF8, CPSF1, NCEH1, RACGAP1, SERPINE1, MOAP1, RCAN1, FAM161B, DHFR2, HDHD2, HRH1, TMTC4, CPE, RPS10-NUDT3, ERAL1, EEF1A2, H2BC11, CFAP36, FZD1, APPL2, TESC, VPS36, NBEA, SHMT2, SDK1, GET1-SH3BGR, SLC4A7, IMPACT, NSF, PSMB5, BAHCC1, NLK, METRN, SNAPC5, MYO16, SPIN4, VIPR1, ALCAM, ACIN1, ITGA5, EMILIN1, BOLA2B, TEAD4, CHST1, AKAP8L, P3H3, PDK3, GIGYF1, TUBB3, ANGPT1, DYNC1H1, SNAI1, SORBS2, FASN, GAP43, EPDR1, SPA17, SLITRK1, BBS1, CANX, MX1, ZDHHC22, IRX1, AP1AR, RBP1, ATP6V1G2, WDR47, MAMDC4, TUBB2B, DIRAS2, TMEM50B, NAV1, PAQR3, NLRX1, CAD, DAAM1, RHBDL1, SERINC1, ACAD8, TSEN54, PILRB, PLCH1, ZMYM4, MCOLN1, SYNGR2, PLXNB3, CLMN, ORAI1, PSD, NOL4L, TRAF3IP2, KLHL4, LSS, GTPBP3, JMJD6, AMH, TBC1D5, MMRN1, PIK3R3, DHX40, CSRP2, FLOT1, KLF13, HEY1, PNMA8C, RFX1, SLC45A3, ELOVL4, PHLDA2, SPP1, PLS3, ARL5B, GARRE1, CPA6, UROD, ABCG1, CXADR, RB1, FAIM2, CYP46A1, ASRGL1, DNAL1, OSGEP, PRR14, MRPL2, NDOR1, PREPL, PTPRZ1, FBLIM1, SNRNP70, PJA2, TPPP3, POSTN, MTHFR, TIMP4, KCNN4, PLEC, MMP15, HS2ST1, UNC5B, PIEZO1, DDX56, RNASE4, UQCRC1, LDLRAD3, DUSP6, KIF11, RIMBP3, CTNND2, KIF4A, EGFL8, RTN1, PPP1CB, SPHK1, PPP1R14C, STON1, PLAUR, PPP1R12C, MRPL52, DACH1, CA12, UBXN4, GLYR1, UBXN2B, CREBL2, PIANP, CPNE1, SRPX, DDX39A, SLC8B1, HLA-DOA, GGT1, PSMB6, DCAKD, STMN3, JUNB, NAPRT, PPM1E, TSPAN5, POLD1, PCDHGA4, RRP12, ECM2, NECAP2, C7orf25, TTBK1, PPIF, DNAJC1, PHETA1, BEX1, TM9SF2, ZNF709, CRAMP1, SCOC, ANKS6, CDH5, TMEM161A, STARD9, TAGLN2, TRAFD1, ARHGAP24, PLP2, BYSL, CXCL14, RPS6KB2, SFMBT1, PCDHGB2, CRB2, WDR74, MYH9, H2AC18, TMEM8B, EML2, SHTN1, ARSA, G6PC3, HMG20B, TNFSF12-TNFSF13, GPM6A, FABP7, CACNB2, TRIM65, NIBAN1, DTNA, CHST2, SDK2, NPAS3, RASSF4, SERPINF1, SIAE, DCAF15, PARVA, VGF, HMGXB3, CACNG4, SCARB1, TRPM3, CHTF18, ECSIT, MOXD1, FDPS, RREB1, TMEM158, CTU1, CLASRP, ACBD7, KLHL21, COBL, ACTG2, REXO1, PLAU, LOXL4, PAM, IFT80, PLEKHO1, NME4, LRP8, SESN2, NPW, ROBO1, COX20, LRRCC1, CCDC85C, TFAP4, ABCC2, CTXN1, BICRA, SRF, CERS1, IGF2R, METTL1, NRG2, CACNG8, NOB1, ENO2, LIME1, SYTL5, KCNG1, TMEM130, SPTBN4, P2RY1, MTMR10, L3HYPDH, SLC25A30, MRPS2, TYK2, UBXN1, SNED1, HEATR3, ABTB1, KRT80, BBS4, STX10, USP33, RIPOR1, SH3BGRL, APC2, BCHE, ZFYVE16, CERT1, CEBPB, RARG, H2BC4, SLC20A1, PLOD3, PBX1, TRAPPC11, MATN2, MAP2, ATIC, KDM3A, TTC3, PCMTD2, PTCH2, GPM6B, SOCS6, NDUFA9, RRM2B, TIMM50, TMT1B, ABLIM1, GPR162, ELFN1, TRIM16, TM7SF2, FTL, FHOD1, RHOT2, RNPEPL1, TXNDC12, PTGS1, RRP36, MAPK8IP3, MT3, CMTM3, NAGPA, DAZAP1, H2AC19, AHCYL2, PDP1, VSNL1, OGDHL, TRIP6, SLC43A2, VIT, SLC38A12, TMEM185B, C1GALT1, SLC2A12, MT1E, MZT2A, SHMT1, ECE1, RAB36, CDO1, MDFI, PCOLCE, PRKAB1, MYRF, MYORG, H2BC5, TICAM2, COL13A1, UBL4A, TOP3B, SEMA5B, MMP24OS, IER3, MRPS35, NID1, MVD, ZNF10, ZBTB33, FAM167A, ADAMTS14, YWHAB, ABCA1, C3, RFX3, APCDD1, GALK1, FKBP3, ID1, HS6ST1, LOXL2, ALDH1L2, UCN2, ANKRD34B, PCDHGA6, HAP1, RTEL1, PPAN, CPT1B, RASSF2, STK32B, MMP14, CHST14, PPARGC1A, ADGRB2, FAM20C, PRMT2IP, MED4, MTM1, ARNT2, LAMA4, ZFYVE19, NBN, TKT, GCN1, SBNO2, LSAMP, SLC16A13, MLC1, HAUS5, PSAT1, EFHC1, FLRT3, SLITRK5, SNAPC3, PADI4, TCTN1, TRAF1, NAALADL2, NRGN, ZNF385A, ACADS, UHMK1, JRKL, STK32A, TBC1D4, MTERF1, SEPTIN3, YJU2, BCAP29, GLDC, MRPL38, WDR11, NSG1, MT1X, DDAH1, ARSD, PLPPR5, ZCCHC24, ZDBF2, ARAF, SHC4, ARL4D, TONSL, MORC3, MYC, NPR2, RUMY1, TMEM106B, NCAM1, SLC16A3, TRIB3, CRB1, INF2, ACTA2, AK4, WASHC1, EPHB4, SYVN1, STIM2, DMPK, KCNE1, MAP2K6, PDPN, SLC7A5, COL5A3, MBNL2, COL3A1, TMED1, TMPRSS5, NECTIN4, IL20RB, TRMU, JPH2, GFUS, CNKSR3, RIOX1, UBE2W, PELI1, PLXNA1, CTDSP1, APLP1, GPR39, DAAM2, IFT81, ATF4, WDR26, TPM2, LONP1, NOVA2, CA6, GFAP, ATP8B3, ARHGAP12, PKN3, KCNJ10, MLXIP, CLUH, POP7, NLGN4X, DYSF, PDE4A, RRS1, NFIC, COL1A1, CUBN, BNIP3, MLPH, PML, BICD1, COL4A1, CMTM7, STK40, TIMP3, MBOAT2, OSR1, VARS1, MTURN, LMTK3, ANPEP, ALDH1A1, C1QL1, STEAP3, EEFSEC, AHRR, CPEB2, CDH15, SMIM14, HGSNAT, LIF, TMOD3, VWA5B1, GJD3, PPP2R2B, TAF13, SDSL, PPP1R21, MTTP, MT1F, TLN1, ADORA1, CLDN11, LONRF2, EXTL2, PTK2B, CFI, RHBDF1, DNAH9, GNG2, MAN1C1, TRMT6, GAS2L3, STC1, ACP6, PHGDH, RSPRY1, RTL5, DZIP3, ZBTB17, WDR62, MBD6, TMEM255A, ZNF266, SARM1, CBARP, TFRC, TXNIP, SPATS2L, ABAT, RGS2, UFL1, COL11A1, FEZF1, ADORA2A, VDR, YAP1, P3H1, TMEM59L, ATP1B2, LZTS1, MMGT1, DMAC2L, EIF5A, NUPR1, ZNF160, CPM, AK1, PLXNB2, SPOCK1, TRIM24, FNBP1, AKAP11, LAMA5, MRPL14, BTN3A3, COL1A2, IFRD2, GNPTG, ACAD11, SLC35F5, H1-2, CLMP, MGST1, MAMDC2, UGGT2, CAPS, CACUL1, SLC5A6, RRAS, WDR18, ATP6V0E2, CNTNAP1, BCL9L, DUS3L, SAP25, CARD10, FN1, ACSS1, CACNG5, UBR3, LRP2, ELMOD1, KCNJ2, CEP70, SEPTIN5, TGFB1, UNC13B, ABT1, IL13RA1
